Source: Rummagene, which extracts columns of genes from supplementary tables. Genes are given as human symbols even where the study used another organism, and not in the table's order.

Genes (103): CXCL10, MX2, GBP1, BATF2, IFI35, TCN2, CIMAP1B, DYSF, ETV7, TNFSF10, DDX60, SAMD9L, SCARB2, IL15, PARP9, KLHDC7B, ZBP1, LILRA5, MVB12A, AGRN, SPTLC2, FRMD3, PARP12, GBP4, MLKL, FGL2, SPATS2L, DTX3L, GPBAR1, IFI6, MYD88, VAMP5, IFI16, STAT2, MYOF, XAF1, CD38, OAS3, JAK2, SP110, LAP3, STAT1, TAP1, APOBEC3A, TRIM22, OAS2, SIGLEC1, FMNL2, CXCL9, FBXO6, APOL1, FGD2, ISG15, RTP4, FANCA, CNP, GBP5, FAR2, CMPK2, PLSCR1, BLVRA, PSMB9, MX1, RSAD2, BST2, LY6E, TRAFD1, PARP14, NADK, MEFV, NMI, IFIT3, SAMD4A, TOR1B, TNFSF13B, CALHM6, OAS1, IFIT1, MT2A, SIGLEC14, EPSTI1, SCLT1, RUFY4, TYMP, IRF7, DDX60L, UBE2L6, ABCD1, SCIMP, LGALS3BP, SERPING1, USP18, HELZ2, DHX58, IFI44L, WARS1, MSR1, SECTM1, LGALS9, IFI27, UNC93B1, NCF1, IFITM3
Column: ppat.1007290.s009.txt--ensembl_gene_id
Caption: Type II IFN–PBMC [30], Acute HCV–Liver (Human) [19], Acute HCV–Liver (Chimpanzee) [25]. See also **S4 Table**  Acute HCV PBMC ISG signature.Genes within the PBMC ISG set found to be differentially expressed (Resolution group, Early acute versus Pre-infection baseline, q value < 0.05) with associated statistics.(TXT)  Click here for additional data file

Genes (104): IFI44L, STAT1, FMNL2, EPSTI1, CIMAP1B, MX1, CD38, AGRN, TNFSF13B, OAS2, PARP12, IFIT3, PSMB9, TYMP, ISG15, LY6E, DDX60L, RSAD2, CXCL9, TOR1B, ZBP1, TRIM22, SIGLEC14, GBP4, LAP3, JAK2, CALHM6, SP110, XAF1, NMI, PARP9, BATF2, CNP, MVB12A, MYD88, OAS3, FGL2, SRGAP2, CMPK2, DTX3L, MT2A, KLHDC7B, SPATS2L, GPBAR1, TCN2, IFI27, GBP5, TAP1, PARP14, FRMD3, IRF7, GBP1, STAT2, MEFV, OAS1, NADK, SCO2, SCIMP, SECTM1, SERPING1, WARS1, FANCA, MX2, DYSF, MSR1, IFITM3, SPTLC2, APOBEC3A, ETV7, SCARB2, PLSCR1, UNC93B1, SAMD9L, ABCD1, TRAFD1, SAMD4A, VAMP5, CXCL10, FBXO6, USP18, MYOF, NCF1, IFI6, UBE2L6, IFI35, FGD2, FAR2, BLVRA, IFIT1, MLKL, TNFSF10, IL15, APOL1, LGALS9, SIGLEC1, IFI16, BST2, SCLT1, DDX60, LILRA5, RUFY4, RTP4, DHX58, LGALS3BP
Column: ppat.1007290.s009.txt--external_gene_id

Genes (68): EPSTI1, FANCA, CYP4F22, C1QA, SPATS2L, TCF7L2, PSME2, ANKRD22, ZNF737, TGM2, CIMAP1B, CXCL2, IFI35, CXCL10, SAMD4A, MYD88, LGALS9, IFI27, MYOF, DYSF, SDC3, TSPAN6, UBE2L6, CASP5, KCNMA1, EREG, C1QC, FBXO6, IFITM3, RTP4, TNS1, PDCD1LG2, ACP2, JAK2, SERPING1, VAMP5, C12orf57, GBP1, ETV7, CTSL, MARCO, TLE2, CXCL13, ITGAX, STAT1, BATF2, LAP3, MPP2, P2RY6, LYNX1, CDH23, HK3, FCGR1A, ADAMTSL4, CXCL3, LILRB1, FHL1, SIGLEC11, GBP4, TYMP, WARS1, SLC8A1, SECTM1, GBP5, CD38, CCL20, APOBEC3B, C1QB
Column: ppat.1007290.s006.txt--ensembl_gene_id
Caption: (C) Summary of differential gene expression analysis results in the Resolution group. See also **S1**  Differentially expressed genes across all Resolution timepoint group conditions (F test, FDR 0.1).Columns labeled with timepoint group denote log2 fold-change in gene expression for the indicated condition relative to Pre-Infection baseline.(TXT)  Click here for additional data file

Genes (70): GBP4, C1QA, PDCD1LG2, TGM2, MARCO, KCNMA1, APOBEC3B, STAT1, CXCL13, IFITM3, TLE2, SECTM1, PSME2, CD38, CIMAP1B, LILRB1, C1QB, SIGLEC11, ANKRD22, ETV7, WARS1, ITGAX, GBP1, FBXO6, SDC3, CDH23, SAMD4A, IFI27, GBP5, FANCA, EREG, CCL20, LYNX1, MYOF, RTP4, CXCL10, DYSF, CXCL3, C1QC, TYMP, C12orf57, BATF2, CYP4F22, SCO2, LILRA3, FCGR1A, CASP5, TNS1, HK3, P2RY6, CXCL2, SPATS2L, ADAMTSL4, VAMP5, MYD88, FHL1, UBE2L6, TSPAN6, LGALS9, SLC8A1, MPP2, TCF7L2, IFI35, SERPING1, EPSTI1, CTSL, LAP3, JAK2, ACP2, ZNF737
Column: ppat.1007290.s006.txt--external_gene_id

Genes (759): TLR1, IFI27, FGD4, PPP1R2, SLC24A4, ZNF737, ENO2, MARCO, MS4A7, NCKAP1, CLEC12A, C1QA, GRIN2D, SIGLEC1, APOBR, VDR, N4BP3, CNTNAP2, GNS, RPS28, RPS25, UNC5B, ARL11, MYBPC3, RPL41, TNFRSF13C, SLC39A8, NOD2, RPL11, RPL9, TMEM176B, RPL5, SLC1A5, FOXP1, ELAPOR2, ASB2, TMEM63C, CGAS, SHTN1, DHRS9, RPL37A, KLHDC7B, CDKN1B, ARAP1, BCAT1, RPL18, DNAJC7, SCARB2, TSPAN6, ZBP1, ZNF677, SPATS2L, OAS1, LMTK3, SLC16A3, BMI1, FGL2, FGD1, C12orf57, EEIG1, DGKE, GBP3, SPRED1, CACHD1, TRPV4, BCL7A, RPL13, HLA-DOB, VAMP2, SLC25A35, ITGA4, RALGPS2, WARS1, CYBB, TPT1, AXIN2, SLC8A1, IFITM3, ABCD1, VASP, BLVRA, MYO1D, CD38, ABAT, DYSF, RPLP0, RIN1, RPS21, UNC93B1, G6PD, TRIM22, ABI3, PAWR, ZNF510, CLTA, MSR1, HK3, HK1, EIF3E, TBC1D2, DNAJB9, IFI6, PRR11, ACTB, FAM20A, ZNF711, TMEM106A, CCR9, IL10RB, MAP10, UBA52, CD79A, OSBPL10, ANKRD22, PSMB8, TTC3, XAF1, TMA7, PASK, TJP2, TSHZ3, FOXO1, C1QB, EREG, ITGAX, RPSA, FKBP9, SIGLEC10, SIGLEC14, CXCL1, SEMA4A, RPS15A, IL6, RMI1, RPL6, ARRDC3, ZNF213, EIF2D, EPB41L3, PAX5, CNR2, GNG7, MID2, RPL30, STAT1, ZXDB, NPM3, PSMB10, CALHM6, DDX60, LY6E, KHDRBS2, HINT1, RPS5, TNFSF10, HABP4, MYD88, MRPL55, P2RY6, LILRB4, SNX22, RUMY2, FAU, WDR86, MT2A, ZNF507, DTX3L, ADGRE2, CSNK1E, DOK1, FRMD3, VRK2, PRDX3, NOP53, NEU1, MTMR11, RPL24, CXCL9, MYO1G, ATOSB, LMO7, ITGAL, NAE1, LGALS3BP, IFI44L, JAK2, PCBP4, RIPK3, PILRA, RPL39, NMI, SLAIN1, GBP2, ZNF599, ATP8B4, RPL23A, ITM2C, IFIT1, FGD2, IRAG1, CXCL10, FAM169A, RPL21, ACP5, NT5C3B, RPS7, CD86, TK2, ADAM28, OAS3, BCL11B, IRAK3, TNFRSF8, ZNF675, PRKCD, SGCE, ZNF710, NHLRC3, B4GALNT4, SARAF, ZBTB4, MPDU1, SLC11A1, DAPK1, RASGRP4, EMILIN2, PFN2, AP2A1, SUSD4, FCGR3B, SLC37A2, SIGLEC9, APOL1, FANK1, SESN1, LRIG1, CUL1, ZNF667, ADAMTSL4, SDC3, PSTPIP2, WDR41, LYNX1, LILRB3, COL4A4, GBP1, PSD, CNDP2, PIK3AP1, SBDS, CAND2, HELZ2, TFEC, NCKAP1L, ACP3, RPS6KC1, KLF4, VCAM1, SFMBT1, SNAPIN, CXCR4, ALPK1, CELSR1, CSF2RB, TRAF3IP2, ZNF365, RPL35A, E2F2, IFI30, RPL4, CNP, OSCAR, PPARGC1B, RPS27A, AGRN, CTSL, SNTA1, MCOLN1, DPYD, LRRC7, LRRC25, RPL37, CNKSR2, DDO, MLF1, PARP9, SPINK2, DDX60L, IL23A, BANK1, BEX2, PTPN6, TPD52, ADPRM, APBB1IP, PALS2, GSTM3, CYP4F22, MBOAT4, UBE2L6, GBA1, ACVRL1, FCGR2A, PYCARD, NDN, MTRFR, CTSC, LARGE1, USP51, NCSTN, CLCF1, RPS13, BEX4, RAB30, OAS2, MPP2, AMIGO1, RPL12, PTPRO, POU2F2, BEX5, COCH, PLD2, GPRASP1, NOTCH1, SMYD5, MEFV, LMNB1, ALAS1, MVB12A, CDH23, PARP14, CXCR6, VMO1, ACP2, FRAT1, PEBP1, PEX12, MEAK7, RPL7, CDH1, SLAMF8, IFIT3, RPS12, RPL17-C18orf32, FKBP15, GBGT1, DNAJB4, SCLT1, MYO7A, BST2, TPCN2, ADA2, LILRA5, ALOX5, DENND11, ACAA1, GARRE1, CAMKK2, MAP3K6, RPS18, RPL29, POU6F1, ARHGEF10L, CHST15, TNFSF13B, SPTLC2, SECTM1, IFT57, TPRG1L, NHSL1, RPS3A, KSR1, NLGN2, RACK1, LRRK2, TOMM7, RPL10, CNN3, LILRB2, RPL8, PSMB9, NRCAM, BATF2, EPHB2, IQSEC2, SERPINA1, LIMK1, CD300LF, PRAM1, LRP6, DPH5, RPS27, LMTK1, CPPED1, HMOX1, KCNMA1, DOCK5, RUFY4, MAP3K9, EEF1D, DHX58, EVI5, CEACAM3, ZNF875, GRAMD1B, TTYH2, FBXO6, ERLIN1, ACTMAP, RPL13A, CLEC12B, S1PR1, LAP3, NR3C1, FGF9, ARHGEF11, RPS19, LYL1, SERPING1, C5AR2, FAM110A, SDK2, ARHGAP29, TM9SF4, DHRS7B, ERICH1, CASP7, SNPH, NUDT16, CSF1R, RGMB, HPCAL4, FBL, PLXNC1, RPLP1, KCNA3, COMMD6, RUMY1, RSAD2, IGLL5, PAQR4, PEG10, MARCHF3, DCHS1, MX2, BEX3, DMXL2, PPHLN1, CBX7, BACH2, IFI35, NAGK, EHBP1L1, RPL34, ZNF107, NIPAL4, DTX1, CXCL13, TOP1MT, SIRPB1, CARD6, ZEB1, TLE2, RPL36, RPS15, ZNF438, ATP6V1B2, FLII, PDCD1LG2, NACA, HDLBP, SAMD9L, TYMP, RASGRF2, UXT, GMIP, ETV7, WNT7A, ITPKB, LRRC4, RPL3, TMEM150B, FHL1, NCF2, PSME2, CD101, THRA, RPL31, DUSP16, GOLIM4, SQOR, FES, KDM1B, TCIRG1, LSR, MTHFD2, USP53, USP32, S100A11, BEND5, SIDT2, PHETA2, CEP68, SMIM43, RPL18A, EBF1, P2RY13, MGAT4A, CUEDC1, IL15, INPP1, NELL2, RXRA, BLK, RPS4X, MVP, TRAFD1, RPS8, NFAM1, ZNF395, ARHGAP5, COL6A2, EIF4B, CMPK2, SH3YL1, FCGR3A, ZNF287, CORO1B, SLC6A12, NR1H3, LZTS3, FCGR1A, RPS20, SLC67A1, APOBEC3B, TOR1B, ALDH3B1, EXOC3L1, ARID3A, LGALS9, RPL35, NDRG2, CA11, TRIM69, CSGALNACT1, WAS, MX1, SP110, PKIG, ZNF254, PSEN2, IFFO2, ZYX, PLSCR1, APOBEC3A, SAV1, RPL27A, CCR7, EEF1B2, ESRRA, ANKS6, LOXL3, KCNMB1, ZBTB25, JADE1, DSC2, JAM3, EPSTI1, RPL26, SOX5, AFMID, TNFSF9, LYST, RPL14, SUFU, RPS23, STAC3, PIK3IP1, RHBDF2, BMAL2, RNF212, PDE4B, LILRA6, GRK3, NIBAN1, RPL10A, NBEA, FBLN2, SLC22A23, CASP5, EIF3L, RTP4, MS4A4A, TOP6BL, RRAS, SLC27A3, GBP4, USP18, CDKN2AIP, CTNNA1, LIPT2, RPS11, PRKN, EBF4, MATCAP1, STAT2, CHMP7, SCIMP, TSPYL1, NADK, TOR4A, SLC2A6, SIGLEC11, SYMPK, SATB1, GBP5, PTPRJ, APOBEC3F, RPL23, CD40LG, GPRASP2, CCR5, GLS2, LPCAT2, FGR, NBEAL2, PSMA4, RPS3, FANCL, MYOF, CCDC141, PLAU, HSPA6, TCF7L2, RPL19, FRAT2, NAP1L2, RPL22, ZDBF2, APOL2, RPL27, SPRY1, FAR2, SIGLEC16, COBLL1, SLC43A3, MLKL, YRDC, CFAP36, RPLP2, CD300E, SLC26A6, GCNT4, CD68, C2, SAMD4A, ISG15, ANXA2, SELENOM, FLVCR2, IRF7, PLEKHG1, EEF1A1, NCF1, FCER2, SLC30A4, PLEKHA5, PARP12, GPBAR1, GNB5, RPS6, PHF1, DNASE2, MIIP, CDC50B, TCN2, MKI67, RPS2, TRIM36, SVIP, CRIP2, CFAP68, PCK2, TNS3, RPS29, PLEKHA1, HSF2, TCP11L2, SAMD12, CSK, KIAA0513, GPR183, APBB1, MYO1F, RPL32, TMPRSS3, C1QC, MBOAT1, CFL2, NPAT, WWC1, PLAG1, COL27A1, FERMT3, SLC29A1, RBBP8, RPS14, TGM2, MRPL27, CIMAP1B, P2RX7, COTL1, RPS10, PATJ, ZSCAN18, CMPK1, PLXNB2, LILRB1, SLC2A1, PAK1, COX15, RCAN3, VAMP5, PLA2G4A, FBLN7, SORT1, DHRS3, PRRG4, KRT18, LILRA1, PFKFB4, SEC14L2, KLRB1, ARSD, ITGA7, CARD9, RPL7A, HAVCR2, RPS16, TBC1D8, AFF3, ZNF329, TAGLN, DPP3, KIAA0930, TNS1, FZD1, RPL38, VEGFB, TRIM7, IFI16, PP2D1, TAP1, TCF7, FANCA, IL1A, FMNL2, ZMYND15
Column: ppat.1007290.s007.txt--ensembl_gene_id
Caption: of differential gene expression analysis results in the Resolution group. See also S1 and **S2**  Differentially expressed genes, Resolution group, Early acute versus Pre-Infection baseline (FDR 0.05).(TXT)  Click here for additional data file

Genes (764): RPL7, EPSTI1, ZDBF2, TOMM7, KLRB1, CCR9, PIK3AP1, SRGAP2, RPL18, RBBP8, SGCE, FRMD3, CFAP68, NCF2, LAP3, UNC93B1, NCKAP1L, CACHD1, PSME2, RPS28, TNFRSF8, RPS2, TCIRG1, DHRS7B, PSMB10, SLC11A1, SERPINA1, GNS, BCL11B, POU6F1, PAX5, SNAPIN, ZNF365, ZYX, LOXL3, VRK2, LYST, PLSCR1, CYBB, CFL2, SUSD4, CNP, VCAM1, MRPL27, ESRRA, ACP3, BATF2, PSMB8, HDLBP, TBC1D2, MPDU1, SLC25A35, TBC1D8, LIPT2, JAM3, S100A11, SARAF, ARHGEF11, AXIN2, CXCL10, FLII, IFI35, APOL2, RPS25, ITGA7, CCR7, ARHGAP29, BMAL2, SIGLEC16, ISG15, ACTMAP, PLA2G4A, MYO1D, PLEKHA5, EVI5, RPL10A, PPARGC1B, TRAFD1, DCHS1, XAF1, SBDS, RPS27A, SECTM1, CD38, GRAMD1B, MBOAT4, NAE1, LMNB1, SIGLEC9, GLS2, ABCD1, RPS6KC1, GSTM3, TCP11L2, APOBR, CMPK2, VAMP5, MEAK7, SCIMP, NEU1, SAV1, LILRB3, TAP1, KDM1B, NR3C1, ATP8B4, SIDT2, PAWR, SPRED1, WDR41, SFMBT1, ZNF737, CDH23, FRAT2, GNG7, SAMD9L, LRRC7, TOP1MT, EIF4B, SLC37A2, HSF2, PHF1, CD79A, SPINK2, DPH5, CARD6, PDE4B, SLC26A6, NMI, COL6A2, IL1A, ITGAL, DNAJB4, AMIGO1, CARD9, ACAA1, CRIP2, MX1, GPRASP2, NHLRC3, PRAM1, WNT7A, P2RY13, E2F2, RPS7, COX15, RUMY1, FOXO1, ARL11, NDN, FGD2, LRRK2, DHX58, LIMK1, LRIG1, GPBAR1, RPS14, RPL11, NADK, BST2, RPS16, TCN2, KHDRBS2, FAM20A, FES, NOP53, OSCAR, PRDX3, NIPAL4, TPT1, DAPK1, RPSA2, STAC3, RPL18A, C1QC, MTMR11, VMO1, NPAT, TSPAN6, SQOR, MIIP, RPS5, PARP12, LILRB4, FBL, SEMA4A, VEGFB, GRIN2D, TRIM36, RGMB, MARCO, JAK2, CLEC12B, RPL39, RPS23, FCGR2A, RPL5, RPL13, ZNF677, PAK1, SIGLEC11, CIMAP1B, ARAP1, CYP4F22, RPS3, RHBDF2, EEIG1, IGLL5, SLC1A5, NT5C3B, TMEM176B, HK1, SIGLEC10, GPRASP1, RPL13A, DTX1, CD86, DDO, SCARB2, TLE2, LILRA5, MYO1F, GPR183, C5AR2, TTYH2, CD300LF, FKBP9, TOR1B, CASP5, SHTN1, SNPH, ETV7, NRCAM, RPL37A, MKI67, FAM110A, TTC3, GMIP, IFI44L, NUDT16, RPS19, USP32, ATP6V1B2, ACP2, IL6, DOK1, RPLP1, FBLN2, S1PR3, ZBTB25, KCNMA1, LGALS9, SLC22A23, LILRA6, CDH1, IFI16, PIK3R6, LRP6, DSC2, RUFY4, IFIT3, OAS3, IQSEC2, CNTNAP2, IL10RB, DYSF, SDC3, UBE2L6, INPP1, TFEC, CTNNA1, PCBP4, FGR, SLC39A8, RPS18, CAND2, FHL1, SIGLEC14, SLC2A6, BCAT1, ITGA4, PLXNB2, NR1H3, TMEM106A, CALHM6, SEC14L2, ARSD, RPL29, FOXP1, TNS3, GBP4, FKBP15, USP51, FCGR1A, ZNF395, LILRA3, KIAA0930, MAP10, MYD88, VASP, PLD2, LSR, CXCL9, GARRE1, CLTA, EPHB2, RPL30, LILRB1, RMI1, MTRFR, FCGR3B, TMEM150B, RPL6, NELL2, HMOX1, MT2A, NHSL1, VAMP2, MRPL55, TPCN2, NFAM1, COL27A1, CD300E, CCR5, ZNF507, FANCL, MBOAT1, PEBP1, RPL27A, ABAT, CORO1B, DHRS9, SOX5, USP53, CNR2, SLC8A1, GBP5, POU2F2, RPL19, C1QA, PRKCD, KLF4, DGKE, PSEN2, RPL8, CPPED1, RPL12, NBEA, VDR, THRA, MTHFD2, CUEDC1, ARRDC3, KLHDC7B, RPL10, RPS13, NLGN2, CGAS, CELSR1, EIF3E, PASK, AGRN, PFKFB4, SERPING1, UBA52, IFITM3, TMA7, IL23A, SUFU, PLEKHA1, PHETA2, CXCL1, NAP1L2, TMEM63C, RPS11, TMPRSS3, FCGR3A, SIRPB1, FANK1, APOL1, SLC24A4, RPL32, RPL41, ZNF213, EMILIN2, SNX22, SPRY1, ZNF875, CCDC141, HPCAL4, BEND5, ZXDB, COCH, C1QB, SAMD4A, APBB1IP, TNFSF9, LMO7, C2, FERMT3, LY6E, ZNF107, ADA2, RXRA, ZMYND15, DHRS3, PARP14, GOLIM4, SMYD5, GCNT4, PTPRJ, UXT, GBA1, RPS21, TRIM22, SCO2, MSR1, HSPA6, G6PD, FGF9, ZSCAN18, TNS1, EIF2D, DUSP16, EIF3L, ATOSB, SPTLC2, TNFRSF13C, IRAK3, EPB41L3, CSK, NOD2, SPATS2L, HK3, DTX3L, BMI1, APOBEC3B, WDR86, CHST15, RPL23A, LMTK3, MVP, PTPN6, NCSTN, ADAM28, APOBEC3F, P2RX7, TRIM69, PSTPIP2, PDCD1LG2, DNAJB9, CUL1, YRDC, PTPRO, RPS29, ZBTB4, AFMID, PARP9, DENND11, RPL26, COL4A4, TOP6BL, FGD1, RPS10, FGL2, CSF2RB, LYNX1, NIBAN1, DOCK5, BEX2, PRRG4, CNKSR2, GBP3, EBF4, PSD, SORT1, FAM169A, MYBPC3, RPS3A, EBF1, BCL7A, ADPRM, PSMA4, TCF7L2, LARGE1, KCNMB1, JADE1, FZD1, SLC43A3, FBXO6, ADGRE2, FGD4, FRAT1, CMPK1, MX2, RALGPS2, TJP2, TAGLN, IFI30, CA11, IRF7, SLC6A12, ENO2, FCER2, ITM2C, SYMPK, PEG10, TOR4A, MLF1, ITGAX, SCLT1, SLC16A3, SH3YL1, ZNF329, HINT1, RPS6, RTP4, WARS1, RACK1, MS4A7, IL15, RPL23, DMXL2, RSAD2, RPL17, ZNF710, RPS15A, RPS12, RIN1, CASP7, ZEB1, SMIM43, NDRG2, WAS, RPL35, EHBP1L1, SESN1, ALAS1, CYFIP1, NBEAL2, LGALS3BP, EXOC3L1, OAS2, LMTK1, WWC1, RPL7A, RPL37, DDX60L, NCF1, FCGR2C, PPHLN1, MS4A4A, HAVCR2, LRRC25, SVIP, KRT18, RRAS, CXCL13, EEF1A1, SAMD12, RPS8, ITPKB, FAU, BLK, MYOF, APBB1, PIK3IP1, LRRC4, MEFV, ZNF667, RPL3, CD40LG, ANXA2, IFI6, TK2, CFAP36, NACA, PEX12, BEX4, RAB30, DPYD, RPS20, RPL14, MPP2, TLR1, RPSA, RPL35A, TNFSF13B, DNASE2, ZNF287, RPL24, GBP2, RASGRP4, CD101, MID2, CNN3, PPP1R2, CEACAM3, CTSC, PYCARD, RPL34, ANKRD22, N4BP3, COBLL1, SLC30A4, ANKS6, RPL38, TRPV4, TGM2, ABI3, SDK2, RPLP0, TM9SF4, CSNK1E, GBP1, TPRG1L, ACTB, RPL4, MYO7A, RCAN3, PCK2, SLC2A1, IRAG1, MVB12A, RPL27, SLC29A1, CXCR4, C12orf57, BEX5, BACH2, ACP5, IFT57, SLAMF8, OSBPL10, HLA-DOB, TSPYL1, ADAMTSL4, RPL21, SLC27A3, CD68, AFF3, TSHZ3, PATJ, LILRA1, MCOLN1, SNTA1, IFI27, ZBP1, CBX7, FMNL2, COMMD6, KSR1, UNC5B, FAR2, KCNA3, ZNF711, DDX60, FCGBP, ERLIN1, TNFSF10, BLVRA, RIPK3, USP18, CSF1R, FANCA, RPS27, SIGLEC1, MLKL, EEF1B2, ARHGAP5, SATB1, EREG, CNDP2, PSMB9, RPL31, CEP68, C2orf15, PLEKHG1, CSGALNACT1, RASGRF2, ZNF510, CDC50B, TYMP, PFN2, ALOX5, LYL1, RPS15, CDKN2AIP, SRSF8, ACVRL1, NCKAP1, MAP3K9, LPCAT2, DPP3, KIAA0513, GBGT1, STAT1, PAQR4, HABP4, PRR11, OAS1, ARID3A, NAGK, RUMY2, CTSL, EEF1D, ZNF254, NOTCH1, ALDH3B1, RNF212, P2RY6, IFIT1, RPL22, RPS4X, MAP3K6, MYO1G, BEX3, TRIM7, CLEC12A, ALPK1, ZNF675, ELAPOR2, TCF7, PILRA, PLAU, CDKN1B, TPD52, ASB2, ARHGEF10L, GNB5, ZNF438, RPLP2, STAT2, PRKN, IFFO2, RPL36, CHMP7, CXCR6, AP2A1, PKIG, PLXNC1, PLAG1, COTL1, GRK3, B4GALNT4, MGAT4A, RPL9, SLAIN1, NPM3, PP2D1, SP110, DNAJC7, LILRB2, SLC67A1, MATCAP1, S1PR1, BANK1, ERICH1, CAMKK2, FBLN7, APOBEC3A, CLCF1, TRAF3IP2, ZNF599
Column: ppat.1007290.s007.txt--external_gene_id

Paper: PMC6160227
